Paper: PMC8261954
Source: Rummagene, which extracts columns of genes from supplementary tables. Genes are given as human symbols even where the study used another organism, and not in the table's order.

Column: 12935_2021_Article_2008.nxml--Gene_ID
Caption: hub TFs in 10 pairs of clinical samples. The primer sequences are in Table **2**  Hub transcription factors primer sequenceZNF300ELK3SP6MEF2BACTB
Genes (5): ACTB, ELK3, MEF2B, SP6, ZNF300

Column: 12935_2021_2008_MOESM1_ESM.xlsx-Table_S2-Table_S2_Differentially_expressed_transcription_factors_in_the_TCGA-STAD_cohort
Caption: The analysis process of this study was shown in Fig. **1**  Additional file 1: Table S1. Clinical information of the TCGA-STAD cohort. Table S2. Differentially expressed transcription factors in the TCGA-STAD cohort. Table S3. Transcription factors in modules related to gastric cancer. Table S4. predicts target genes of hub TFs
Genes (491): AFF3, AHR, ANKRD30A, AR, ARID1B, ARID3A, ARID3C, ASCL2, ASCL4, ATF3, ATF4, ATOH1, ATOH7, ATOH8, BARX1, BATF, BATF2, BCL11A, BCL11B, BCL6, BHLHA15, BHLHA9, BHLHE41, BMAL1, BMAL2, CASZ1, CBFB, CDX1, CDX2, CEBPA, CENPA, CENPS, CENPT, CPEB1, CREB3L1, CREB3L4, CREBZF, CRX, CSDC2, CSRNP1, CUX2, DACH1, DACH2, DBP, DLX4, DLX5, DLX6, DMBX1, DMRT1, DMRT3, DMRTA1, DMRTA2, DMRTC1B, DMTF1, DRGX, E2F1, E2F2, E2F3, E2F7, E2F8, E4F1, EBF4, EGR2, EGR4, EHF, ELK3, EMX1, EN1, EN2, EOMES, ERFL, ESRRB, ESRRG, ETV3L, ETV4, ETV6, ETV7, EVX1, FEZF1, FIGLA, FOXB1, FOXC1, FOXC2, FOXD1, FOXD2, FOXD3, FOXE3, FOXG1, FOXH1, FOXI2, FOXJ1, FOXL2, FOXM1, FOXN2, FOXP3, FOXS1, GATA1, GATA2, GATA3, GBX2, GCM1, GFI1B, GLIS3, GSC, GTF2IRD2, GTF2IRD2B, HAND2, HELT, HES1, HES2, HES4, HES5, HEYL, HHEX, HIF1A, HIF3A, HINFP, HIVEP1, HIVEP3, HLF, HLX, HMG20B, HMGA1, HMGA2, HMGB3, HMGB4, HMX2, HNF1A, HNF4A, HNF4G, HOPX, HOXA1, HOXA10, HOXA11, HOXA13, HOXA4, HOXA9, HOXB1, HOXB13, HOXB7, HOXB9, HOXC10, HOXC11, HOXC12, HOXC13, HOXC5, HOXC6, HOXC8, HOXC9, HOXD10, HOXD11, HOXD12, HOXD3, HOXD4, HOXD9, HSF4, HSFX1, ID3, ID4, IKZF1, IKZF3, IRF3, IRF8, IRF9, IRX3, ISL1, ISX, JUN, KIAA1549, KLF15, KLF16, KLF5, KLF8, KLF9, L3MBTL1, L3MBTL4, LCOR, LCORL, LEF1, LHX1, LHX2, LHX5, LHX9, LIN28A, LMX1B, LRRFIP2, LTF, LYAR, MAFB, MAFF, MAZ, MEIOSIN, MEIS1, MEIS2, MESP1, MESP2, MIXL1, MLX, MNX1, MSX1, MSX2, MXD3, MXD4, MYB, MYBL2, MYEF2, MYF6, MYRF, MYRFL, MZF1, NEUROD6, NEUROG1, NEUROG3, NFATC4, NFE2L3, NKX1-2, NKX2-3, NKX2-5, NKX6-2, NKX6-3, NME2, NPAS4, NR0B1, NR1H4, NR1I2, NR2E3, NR2F2, NR4A1, NR5A2, NR6A1, ONECUT1, ONECUT2, ONECUT3, OSR1, OTP, OTX1, OVOL1, OVOL3, PAX2, PAX4, PAX5, PAX6, PAX8, PAXBP1, PBX1, PDX1, PEG3, PGR, PHOX2A, PHOX2B, PIAS3, PKNOX2, PLAGL1, PLAGL2, PLEK, PLSCR1, POU2F1, POU2F2, POU2F3, POU3F1, POU3F3, POU3F4, POU5F1, POU5F2, POU6F1, POU6F2, PRDM1, PRDM12, PRDM14, PRDM16, PRDM5, PRDM8, PROX1, PRRX1, PRRX2, PTF1A, PURG, RBPJL, RCOR2, REST, RFX4, RFX6, RHOXF1, RORA, RORC, RUNX1, RUNX3, RXRB, RXRG, SALL2, SALL4, SATB1, SATB2, SHOX, SIM1, SIX1, SIX3, SIX5, SIX6, SMARCC2, SNAI3, SOX11, SOX12, SOX14, SOX17, SOX21, SOX30, SOX4, SOX5, SOX9, SP110, SP140, SP2, SP6, SP8, SPI1, SPIB, SPIC, STAT1, TAL1, TBX15, TBX2, TBX20, TBX22, TBX4, TCF19, TCF21, TCF3, TEAD4, TEF, TERB1, TFAP2A, TFAP2C, TFCP2L1, TFDP1, TFDP3, TFEC, THAP3, THAP7, TLX1, TP53, TP73, TSC22D3, TUB, TULP4, TWIST2, USF2, VAX2, VDR, VENTX, WDHD1, XBP1, YBX2, YBX3, YEATS4, ZBED1, ZBED2, ZBED6, ZBTB12, ZBTB16, ZBTB20, ZBTB33, ZBTB47, ZBTB48, ZBTB7A, ZFHX3, ZFP2, ZFP28, ZFP36L2, ZFP57, ZFP64, ZFP69B, ZFPM1, ZGLP1, ZGPAT, ZHX3, ZIC2, ZIC3, ZIC5, ZKSCAN7, ZNF10, ZNF107, ZNF114, ZNF124, ZNF135, ZNF155, ZNF177, ZNF20, ZNF208, ZNF211, ZNF215, ZNF217, ZNF223, ZNF224, ZNF23, ZNF248, ZNF251, ZNF264, ZNF266, ZNF274, ZNF276, ZNF28, ZNF280A, ZNF280B, ZNF280C, ZNF284, ZNF285, ZNF296, ZNF300, ZNF302, ZNF311, ZNF331, ZNF333, ZNF334, ZNF337, ZNF345, ZNF354B, ZNF354C, ZNF367, ZNF385B, ZNF395, ZNF404, ZNF410, ZNF418, ZNF419, ZNF433, ZNF439, ZNF444, ZNF446, ZNF460, ZNF462, ZNF467, ZNF468, ZNF469, ZNF471, ZNF484, ZNF488, ZNF491, ZNF492, ZNF512, ZNF512B, ZNF513, ZNF514, ZNF526, ZNF528, ZNF536, ZNF540, ZNF543, ZNF552, ZNF554, ZNF556, ZNF559-ZNF177, ZNF564, ZNF568, ZNF573, ZNF577, ZNF582, ZNF589, ZNF596, ZNF625, ZNF626, ZNF655, ZNF662, ZNF667, ZNF669, ZNF682, ZNF683, ZNF692, ZNF695, ZNF700, ZNF709, ZNF714, ZNF716, ZNF724, ZNF730, ZNF75A, ZNF76, ZNF763, ZNF783, ZNF792, ZNF805, ZNF83, ZNF85, ZNF860, ZNF92, ZNF93, ZNFX1, ZSCAN10, ZSCAN18, ZSCAN23, ZSCAN5C

Column: 12935_2021_2008_MOESM1_ESM.xlsx-Table_S3-Table_S3_Transcription_factors_in_modules_related_to_gastric_cancer
Genes (49): AFF3, ARID3A, ATOH8, CENPA, DMBX1, E2F1, E2F2, E2F3, E2F7, E2F8, ETV4, ETV7, FOXD2, FOXJ1, FOXM1, GATA2, HES2, HMGA2, HMGB3, ID4, ISL1, JUN, KLF9, MYB, MYBL2, NR2F2, OTX1, RCOR2, RORA, SALL4, SATB1, SP6, TCF19, TCF21, TCF3, TEF, TFDP1, TP73, TSC22D3, WDHD1, ZBTB12, ZBTB16, ZNF280C, ZNF367, ZNF467, ZNF626, ZNF695, ZNF714, ZNF93

Column: 12935_2021_2008_MOESM1_ESM.xlsx-Table_S3-Unnamed_1
Genes (150): AHR, ARID1B, ATF4, BCL11B, BHLHE41, BMAL1, CASZ1, CBFB, CENPS, CENPT, CREBZF, DMTF1, E4F1, ELK3, EOMES, ETV6, FOXC1, FOXN2, FOXP3, FOXS1, GATA3, GTF2IRD2, GTF2IRD2B, HIF1A, HINFP, HIVEP1, HIVEP3, HMG20B, HOXA1, HOXC5, HOXD4, HSF4, ID3, IRF3, IRF9, KLF15, KLF16, L3MBTL1, L3MBTL4, LCOR, LEF1, LRRFIP2, LYAR, MAZ, MSX2, MXD3, MXD4, MZF1, NME2, NR5A2, ONECUT2, PAXBP1, PDX1, PIAS3, PLSCR1, POU2F1, PRRX1, REST, RXRB, SIX5, SMARCC2, SP110, SP2, STAT1, TAL1, TBX2, TEAD4, TFAP2A, THAP3, THAP7, TP53, TULP4, USF2, VDR, XBP1, ZBED1, ZBED6, ZBTB20, ZBTB48, ZBTB7A, ZFP64, ZFP69B, ZGLP1, ZGPAT, ZNF10, ZNF155, ZNF177, ZNF20, ZNF211, ZNF223, ZNF224, ZNF23, ZNF248, ZNF251, ZNF264, ZNF266, ZNF274, ZNF276, ZNF284, ZNF300, ZNF302, ZNF311, ZNF334, ZNF337, ZNF345, ZNF354B, ZNF395, ZNF404, ZNF410, ZNF418, ZNF419, ZNF433, ZNF439, ZNF444, ZNF446, ZNF460, ZNF469, ZNF484, ZNF488, ZNF491, ZNF512, ZNF512B, ZNF513, ZNF514, ZNF526, ZNF528, ZNF540, ZNF543, ZNF554, ZNF564, ZNF577, ZNF589, ZNF596, ZNF625, ZNF655, ZNF662, ZNF669, ZNF682, ZNF692, ZNF700, ZNF724, ZNF75A, ZNF76, ZNF763, ZNF783, ZNF792, ZNF805, ZNF83, ZNF860, ZNFX1

Column: 12935_2021_2008_MOESM1_ESM.xlsx-Table_S4-Table_S4_predicts_target_genes_of_hub_TFs
Genes (570): ABCA13, ABCA4, ABCC1, ABL1, ABR, ACOT7, ACTN4, ACYP2, ADAM12, ADAMTS17, ADAMTSL1, ADARB2, ADGRG1, ADGRL3, AFAP1, AFF3, AGAP1, AGO2, AHNAK, AKAP13, ALDH1A2, ALK, AMBRA1, AMPD3, ANK1, ANK3, ANKRD11, ANKS1B, ANO1, AP2A2, APBA2, APBB2, ARAP1, ARHGAP15, ARHGAP22, ARHGAP23, ARHGAP26, ARHGEF10, ARHGEF2, ARHGEF3, ARHGEF4, ARID1A, ARID1B, ARID4B, ARMC9, ARMH4, ARRB1, ASAP1, ASAP2, ASIC2, ATG7, ATP2B2, ATP9B, ATXN1, ATXN7L1, AUTS2, B4GALT1, BACH2, BAIAP2, BCAR3, BCAS3, BCR, BICRAL, BMERB1, BMPR2, BRF1, BTBD9, C10orf90, C16orf95, CACNA1A, CACNA1C, CACNA1D, CACNB4, CADPS, CALN1, CAMK1D, CAMK2B, CAMKMT, CAMTA1, CAPN2, CAST, CASZ1, CCDC33, CCDC57, CCDC85C, CCDC88C, CCNY, CDC42BPB, CDH12, CDH13, CDH22, CDH23, CDH4, CDK14, CDKAL1, CELF2, CELF4, CELSR1, CEMIP, CFAP61, CGNL1, CHD9, CHLSN, CHST11, CLDN11, CLEC16A, CLIC4, CLPB, CMIP, CNIH3, CNKSR3, CNTNAP2, CNTNAP5, COL13A1, COL23A1, COL26A1, COL27A1, COL5A1, COL6A3, COLEC12, COQ8A, CPT1A, CRACDL, CROCC, CSMD1, CSMD2, CTIF, CTNNA1, CTNND2, CUX1, CUX2, CYSTM1, CYTH1, DAB1, DAB2IP, DAGLA, DAPK1, DENND1A, DGLUCY, DHRSX, DIP2C, DIS3L2, DLC1, DLG2, DLGAP1, DLGAP2, DLGAP4, DMD, DNAJB6, DOCK1, DOCK2, DOCK3, DOCK5, DPF3, DPP6, DPYSL2, DRC11, DRC8, DSCAML1, DYSF, ECE1, EEFSEC, EFHC1, EGLN3, EHD1, EHD4, EHMT1, EIPR1, ELF2, ELK3, ELMO1, ENTREP2, EP400, EPB41L1, EPHB1, EPHB2, ERCC1, ERGIC1, ERI3, ESR1, ESR2, ESRRB, ETS1, EXD3, EXOC4, EXOC6B, EYS, FAM107B, FAM171A1, FAM193A, FAM53B, FANCC, FARP2, FARS2, FCHSD2, FGD5, FGGY, FHL2, FHOD3, FLI1, FLNB, FOXK1, FOXK2, FOXN3, FOXP1, FRMD4A, FRMD4B, FSTL4, FTO, FUT8, GABBR2, GABRG3, GALNT10, GALNT17, GALNT18, GALNT2, GATAD2A, GDPD5, GLG1, GLI2, GMDS, GNAL, GRAMD1B, GRB10, GRID1, GRIK4, GRK5, GRM4, GSE1, GSG1L, HDAC4, HDLBP, HECW2, HIP1, HIPK2, HIVEP3, HK1, HOOK2, HPCAL1, HPSE2, HS1BP3, HSPG2, HUS1, IFT140, IGF1R, IGF2BP3, IGF2R, IGFBP2, IL1RAPL1, INPP4B, INPP5A, INPP5D, ITGA6, ITPK1, ITPR1, ITPR3, ITSN1, KALRN, KATNIP, KAZN, KCNAB2, KCNIP1, KCNMA1, KCNQ1, KCTD7, KDM4B, KIAA1217, KIAA1671, KIF26B, KIF6, KIRREL3, KLC1, KLHL29, KSR2, LARGE1, LDLRAD4, LHFPL2, LIG1, LINGO1, LOC400499, LOXL2, LPCAT1, LPP, LRBA, LRIG1, LRMDA, LRP1B, LRP5, LRRFIP1, LRRK1, LTBP1, MACF1, MACROD1, MACROD2, MAD1L1, MAGI1, MAGI2, MAML2, MAML3, MAP3K5, MAP4, MARK4, MBP, MCF2L2, MCPH1, MED15, MEGF11, MEGF6, MGA, MGAT5, MGLL, MICAL2, MICAL3, MPRIP, MSI2, MSRA, MTCL2, MTHFD1L, MVB12B, MYH9, MYO10, MYO1E, MYO9B, MYOF, MYRIP, MYT1L, NAV2, NCKAP5, NCOR2, NDUFA10, NECTIN1, NEDD4L, NEK6, NFASC, NFATC1, NFATC2, NFIA, NFIB, NFIX, NGEF, NIBAN2, NMNAT2, NOL4L, NOTCH1, NPAS2, NRP2, NRXN3, NTM, OPA3, OPCML, OSBP2, PACS2, PACSIN2, PALM2AKAP2, PARD3, PARD3B, PARN, PARVB, PCBP3, PCDHGA1, PCDHGA2, PCDHGA3, PCDHGA4, PCDHGA5, PCDHGB1, PCDHGB2, PCDHGB3, PCNX2, PCSK5, PDE10A, PDE1C, PDE2A, PDE4D, PDXDC1, PDZD2, PEBP4, PECAM1, PFKFB3, PHACTR1, PHLPP1, PIEZO2, PIGX, PITPNM2, PKNOX2, PLB1, PLCG2, PLEKHA6, PLXNA2, PLXNA4, PNKD, PPFIA1, PPP2R2C, PPP2R5C, PRDM11, PRDM16, PREX1, PRKAG2, PRKAR1B, PRKCA, PRKCE, PRKCH, PRKDC, PRKG1, PRKN, PSD3, PTK2, PTPRA, PTPRD, PTPRE, PTPRG, PTPRJ, PTPRM, PTPRN2, PTPRT, PXDN, PXN, PXYLP1, RAB31, RAD51B, RAI1, RAP1GAP2, RAPGEF1, RARA, RBFOX1, RBFOX3, RBM19, RERE, RFX2, RGS12, RGS3, RNF111, RNF216, RNF38, ROBO4, ROR2, RPH3AL, RPS6KA2, RPTOR, RUNX1, RXRA, RYR2, RYR3, SASH1, SBF2, SDK1, SDK2, SEC14L1, SEMA5A, SEPTIN9, SH3BP4, SH3GL1, SH3PXD2A, SH3PXD2B, SH3RF3, SHANK2, SHANK3, SHB, SIL1, SIPA1L3, SLC35D4, SLC35F2, SLC39A11, SLC45A4, SLC6A6, SLCO2B1, SLCO3A1, SMAD3, SMAD6, SMG6, SMYD3, SND1, SNTG2, SNX29, SORBS1, SORCS2, SOX6, SP100, SPIDR, SPOCK1, SPTBN1, SRC, SRGAP3, SSBP3, SSH2, ST3GAL1, STAG1, STEAP1B, STK3, STK32B, STK40, STX8, SUFU, SUGCT, SULF2, SYN3, SYNE1, SYNE2, SYNJ2, SYNPO, TACC2, TANC1, TANGO6, TAOK3, TBC1D1, TBC1D16, TBC1D22A, TBC1D5, TBCD, TBXAS1, TCF20, TCF7L1, TCF7L2, TEAD1, TECPR2, TENM2, TENM4, THSD4, TIAM1, TIAM2, TLN2, TMCO4, TMEM132B, TMEM163, TNRC6B, TNS1, TNS3, TOM1L2, TOX2, TRAK1, TRAPPC9, TRIO, TRIOBP, TRPM3, TRRAP, TSHZ1, TSHZ2, TSPAN14, TSPAN18, TSPAN9, TTC28, TTC7A, TTC7B, TUBA1C, TULP4, UBASH3B, UBR4, ULK4, USP32, USP48, VAC14, VAV2, VGLL4, VPS13B, VPS37B, VTI1A, WSCD1, WWOX, WWTR1, XKR6, XXYLT1, ZBTB16, ZBTB7C, ZC3H3, ZDHHC14, ZFHX3, ZFPM2, ZMIZ1, ZNF423, ZNF536, ZRANB3

Column: 12935_2021_2008_MOESM1_ESM.xlsx-Table_S4-Unnamed_1
Genes (62): ABTB3, ALKBH3, ATG10, CACNG3, CADM1, CBLN3, CDADC1, CDH22, CERKL, CHD7, CHP1, CMBL, CMSS1, DNM3, DPY30, DYSF, EEF2K, ELF1, ENTPD7, FAM120B, FILIP1L, FTO, GALNT10, GALNT2, IFI44L, IGSF21, LHFPL3, MAPK14, MARK2, MAST2, MEMO1, MIDEAS, MMP21, MT1HL1, MYH11, NUP42, OXCT1, PIP4K2A, PRELP, RBFOX2, RCAN1, RNF34, RPS6KC1, SLC6A17, SLC9A1, SPOP, SSBP2, STAC3, STRBP, SYBU, TBX19, THRB, THSD4, TPRG1, TSHZ2, UBR5, ULK2, UVRAG, WDFY4, WDTC1, ZFPM1, ZNF300

Column: 12935_2021_2008_MOESM1_ESM.xlsx-Table_S4-Unnamed_2
Genes (314): ABCA2, ABHD8, ACP2, ACSBG2, ADAM15, ADAMTS13, ADAP2, AGK, AHDC1, AJUBA, AKIRIN2, ALKBH3, ANAPC5, ANKRD24, ANKRD40, ANO8, ARHGAP1, ARHGEF12, ARHGEF38, ARID1A, ARID3B, ARL10, ARRB1, ATP4A, ATP5MF, ATP5MF-PTCD1, AURKAIP1, B4GAT1, BANF1, BLOC1S1, BORCS8, BRD3OS, BRF2, BRPF1, BRWD1, C17orf75, C1orf74, C3, CACNA2D4, CAMKK1, CASZ1, CATSPERG, CBFA2T3, CCDC106, CCDC57, CCNE1, CCNG2, CDK4, CDK5RAP3, CELF3, CERS4, CLCNKA, CLCNKB, CLIC1, CNDP2, COL18A1, COLGALT1, COMT, COX11, CPNE9, CPSF1, CPT1C, CRAMP1, CSF3R, CTDNEP1, DAB2IP, DCPH1, DCST1, DMAP1, DNAH17, DPY19L4, DRG2, EARS2, ECHS1, EDC4, EFNB3, EGLN2, EIF1AD, EIF2D, EIF4G1, ELAVL3, EN2, ENPP3, EPB41L4A, ERLIN2, ESPNL, EXD3, EXOC3L4, FAAH, FAM131A, FAM131C, FAM167A, FBRSL1, FBXO31, FBXW8, FCHO1, FNBP1, FRA10AC1, GABARAP, GALNT9, GCLC, GEMIN7, GFI1B, GFY, GNAL, GNAO1, GPSM1, GSTCD, GTPBP3, HAUS8, HAX1, HCST, HES7, HIGD2A, HIVEP3, HMG20B, HMGB1, HOOK2, HSPD1, HSPE1, HSPE1-MOB4, HSPG2, IBA57, INO80B, INO80C, INPP5A, INTS12, INTS14, IRF6, ISLR2, ITGA7, JMJD4, JPT2, KBTBD4, KCNAB1, KCNIP2, KCNJ15, KCNJ4, KCNN1, KCTD13, KCTD5, KIF26B, KMT2D, LMX1B, LRP6, LRRC4B, LZIC, MAD1L1, MAP1LC3B, MAP2K2, MARCHF8, MARK4, MAST1, MBTPS2, MCF2L, MCM3AP, MED23, MED29, MEGF8, METTL9, MFSD12, MKRN2, MKRN2OS, MNT, MRPL34, MRPL4, MRPL44, MRPS15, MTMR9, MYLIP, MYO9B, MYOM2, NAT9, NBPF19, NCAM1, NCOA4, NDUFS3, NDUFS7, NFKBID, NLE1, NMNAT1, NOP16, NOSIP, NOVA2, NOXA1, NPFFR2, NPRL3, NR1H2, NR1H3, NR4A1, NSFL1C, NUMBL, NUP43, NUTF2, PAFAH2, PCIF1, PCMT1, PDE9A, PI4KA, PINK1, PISD, PKM, PLCH2, POLE, PRDM8, PRMT2, PRMT2IP, PRRG2, PRX, PRXL2B, PTCD1, PTOV1, PTPRN2, PUF60, PXMP2, RALGDS, RBM28, REXO4, RFX2, RFXANK, RIIAD1, RMND1, RPL18, RPS7, RTEL1, SACK1E, SCAND3, SCLY, SDC3, SEC13, SELENOH, SEMA6A, SFMBT2, SH2D3C, SIRT6, SLC24A1, SLC38A12, SLC39A3, SLC39A4, SLC47A1, SLC52A3, SLC8A2, SLX9, SMARCD2, SMG7, SMG8, SNAP29, SNAP47, SORCS2, SP6, SPOCD1, SRCIN1, SRSF10, STAT3, STMN3, STOML1, STX16, STX18, STXBP4, SUMO3, SVOP, SYT7, TAGLN2, TBC1D13, TBC1D2B, TCF3, TEFM, TJP3, TLE6, TLR5, TMC8, TMEM145, TMEM242, TMX2, TNPO3, TNS4, TOP3B, TRDMT1, TRNAU1AP, TSC1, TSPAN17, TTBK2, TTC4, TYROBP, UBAP2L, UBE2H, UBE2Q1, UBFD1, UCKL1, UNC13A, UNK, USP30, USPL1, VPS51, VPS9D1, WASHC2A, WDR11, WRAP53, XKR6, YIF1B, ZBTB37, ZCCHC2, ZER1, ZMPSTE24, ZNF205, ZNF276, ZNF391, ZNF408, ZNF48, ZNF580, ZNF581, ZNF653, ZNF837, ZNF839

Column: 12935_2021_2008_MOESM1_ESM.xlsx-Table_S4-Unnamed_3
Genes (1344): A4GALT, ABCA1, ABCC1, ABCC4, ABCG1, ABI1, ABLIM1, ABR, ABTB2, ACACA, ACAP2, ACOXL, ACSL3, ACYP2, ADAM12, ADAM17, ADAM19, ADAM28, ADAMTSL1, ADARB1, ADARB2, ADCY9, ADD3, ADGRD1, ADGRL2, ADGRV1, ADK, AEBP2, AFF1, AFF2, AFF3, AHCYL2, AHI1, AHRR, AKAP13, AKAP19, AKNA, AKT3, ALCAM, ALDH1A2, ALOX5AP, ALPK1, ALPK2, ALPL, AMBRA1, AMMECR1, AMPD3, ANK1, ANK3, ANKH, ANKRD11, ANKRD28, ANKRD33B, ANKRD44, ANKS1A, ANKS1B, ANKUB1, ANO6, ANP32B, ANXA4, ANXA6, AOPEP, AP1S3, AP3B1, APBB1IP, APBB2, APOLD1, ARHGAP10, ARHGAP15, ARHGAP17, ARHGAP22, ARHGAP24, ARHGAP25, ARHGAP26, ARHGAP42, ARHGAP44, ARHGAP6, ARHGEF12, ARHGEF28, ARHGEF3, ARHGEF37, ARHGEF6, ARHGEF7, ARID1A, ARID1B, ARID2, ARID5B, ARK2N, ARL15, ARMC9, ARMH1, ARMH3, ARSB, ARSG, ASAP1, ASB13, ASB2, ASCC1, ASTN2, ATAD2B, ATF7IP, ATF7IP2, ATG5, ATG7, ATOSA, ATP10A, ATP10D, ATP11C, ATP2C1, ATP8A1, ATP8A2, ATP9A, ATP9B, ATXN1, ATXN10, ATXN7, ATXN7L1, AUTS2, B3GLCT, B4GALT5, B4GALT6, BACH1, BACH2, BANK1, BASP1, BBX, BCAR3, BCAS3, BCAS4, BCL2, BCL2L1, BCL2L11, BCOR, BCR, BFSP2, BICD1, BICRAL, BLK, BLNK, BMPR1A, BNC2, BRD10, BRD4, BTBD9, BTRC, C12orf75, C14orf132, C1orf21, C2orf76, C3orf52, CAB39, CAB39L, CABLES1, CACNA1C, CACNA1D, CACNA2D3, CACNB4, CADM1, CADPS, CAMK1D, CAMK2D, CAMK4, CAMKMT, CAMTA1, CAP1, CARD11, CASK, CAST, CBFA2T2, CBFA2T3, CBL, CBLB, CCBE1, CCDC12, CCDC141, CCDC146, CCDC6, CCDC69, CCDC88A, CCDC88C, CCDC91, CCND3, CCNG2, CCSER1, CD22, CD38, CD72, CD82, CD86, CD96, CDC42EP3, CDC42SE2, CDCA7L, CDH12, CDH13, CDH23, CDK14, CDK17, CDK6, CDKAL1, CDYL, CDYL2, CELF2, CEMIP2, CEP112, CEP120, CEP85L, CERK, CERS6, CFAP20DC, CFAP251, CFAP299, CFAP54, CFLAR, CHCHD3, CHD7, CHD9, CHI3L2, CHL1, CHLSN, CHST11, CHST9, CIITA, CLASP1, CLEC16A, CLIC4, CLNK, CLSTN2, CLVS1, CLYBL, CMIP, CMSS1, CMTM7, CNIH3, CNKSR2, CNR2, CNST, CNTN4, CNTNAP2, COA1, COBLL1, COL19A1, COL23A1, COL4A2, COMMD1, CORO1C, CPEB3, CPEB4, CPED1, CPM, CPNE5, CPQ, CRACD, CRACR2A, CRADD, CREB5, CREBBP, CREM, CROCC, CRYBG1, CSGALNACT1, CSK, CSMD1, CSMD2, CSNK1E, CSRNP3, CSTPP1, CTBP2, CTIF, CTNNA3, CTNNBL1, CUEDC1, CUL3, CUX1, CYP39A1, CYRIA, CYTH1, CYTIP, DAAM1, DAB1, DAP, DAPK2, DCAF12, DENND1A, DENND1B, DENND2B, DENND3, DENND4A, DENND5B, DEPTOR, DGKB, DGKD, DGKG, DGKH, DGKI, DIAPH1, DIAPH2, DIP2B, DIP2C, DIPK1A, DIS3L2, DLG1, DLG2, DLGAP1, DLGAP4, DMD, DNER, DNM3, DNMBP, DNMT1, DOCK10, DOCK11, DOCK2, DOCK9, DOP1B, DOT1L, DPY30, DPYD, DRAM1, DSCAML1, DST, DTNB, DTX1, DUS2, DUSP10, DUSP22, DYM, EBF1, ECE1, EDEM1, EEPD1, EFHC1, EFNA5, EGFR, EGLN3, EHD1, EHD4, EHMT1, EIF2AK3, EIF4G3, EIPR1, ELF1, ELK3, ELMO1, ELOVL5, ENAH, ENAM, ENPP3, ENTHD1, ENTPD1, ENTPD4, ENTREP2, EPHA4, EPS15, EPS15L1, ERC1, ERC2, ERCC1, ERGIC1, ERN1, ERP44, ESR1, ESR2, ESYT2, ETS1, ETV6, EVL, EXD3, EXOC4, EXT1, EYA3, EZR, FAF1, FAM107B, FAM167A, FAM174B, FAM193A, FAM194C, FAM3C, FAM53B, FAM81A, FANCC, FARP1, FARS2, FAT3, FBXL17, FBXO10, FBXO11, FBXO16, FBXW7, FCHSD2, FGD4, FGD6, FGF13, FGGY, FHIT, FHOD3, FILIP1, FILIP1L, FIRRM, FKBP5, FLI1, FLT3, FMN1, FMN2, FMNL2, FMNL3, FNBP1, FNDC3B, FNIP2, FOCAD, FOXK2, FOXN3, FOXO1, FOXO3, FOXP1, FOXP2, FRMD4A, FRMD4B, FRY, FTO, FUT8, FYN, FYTTD1, GAB1, GALNT10, GALNT2, GALNT7, GALNTL6, GAREM1, GARRE1, GAS7, GATAD2A, GATAD2B, GCH1, GCNT1, GCNT2, GCSAM, GDI2, GFOD1, GGA2, GIPC2, GLI3, GLIS3, GLS, GM2A, GMDS, GNA13, GNAL, GNAQ, GNB1, GNG12, GNG2, GNG7, GOLIM4, GPC3, GPC5, GPC6, GPCPD1, GPR137B, GPRIN3, GRAMD1B, GRAMD4, GRB2, GRID1, GRID2, GRIK1, GRIK4, GRIN2B, GRIP1, GRK3, GRK5, GRM5, GRM8, GSAP, GSE1, GSN, GTF2A1, HCK, HDAC4, HDAC7, HDAC9, HECW2, HHAT, HIBCH, HIF1A, HIP1, HIVEP1, HIVEP2, HIVEP3, HLCS, HMBOX1, HMCN1, HMGA2, HMGB1, HOOK2, HS2ST1, HSD17B12, HSH2D, HUS1, HVCN1, ICA1, IGF1R, IGF2BP3, IKZF1, IKZF2, IKZF3, IL16, IL21R, IL4I1, ILRUN, IMMP2L, INPP4A, INPP5A, INPP5B, INPP5D, INPP5F, INSR, INTS6, IPCEF1, IQCJ-SCHIP1, IQGAP1, IQGAP2, IQSEC1, IRAG2, IRAK2, IRF2, ISG20, ITCH, ITGA9, ITGB1, ITK, ITPKB, ITPR1, ITPR2, ITSN2, JAK1, JAML, JARID2, JAZF1, JMJD1C, KALRN, KANK1, KANSL1, KAT6B, KAZN, KCNH8, KCNJ6, KCNMA1, KCNMB2, KCNN3, KCNQ1, KCNQ5, KCTD16, KDM2B, KDM4C, KIAA1217, KIF2A, KIRREL3, KLC1, KLF12, KLF13, KLHDC4, KLHL14, KLHL6, KLRD1, KMT2C, KTN1, KYNU, L3MBTL4, LAMA2, LAMC1, LARGE1, LBH, LCK, LCLAT1, LCOR, LDB3, LDLRAD4, LEF1, LEKR1, LHFPL2, LHFPL6, LHPP, LIMA1, LIMCH1, LIMD1, LIMS1, LIPA, LITAF, LMBR1, LNX1, LOC400499, LOXL2, LPCAT1, LPIN1, LPIN2, LPP, LRBA, LRCH1, LRIG1, LRMDA, LRP1B, LRRC20, LRRC8C, LRRFIP1, LRRK1, LRRK2, LRRTM4, LSAMP, LTBP1, LYN, LYPD6B, LYRM4, LZTFL1, MACF1, MACROD2, MAD1L1, MAGI2, MAML2, MAML3, MAN1C1, MAP2, MAP2K5, MAP3K20, MAP3K5, MAP3K7CL, MAP4K4, MAPK1, MAPK10, MAPKAP1, MAPRE2, MARCHF1, MARCHF8, MARK4, MAST2, MAST4, MBD2, MBD5, MBNL1, MBNL2, MBP, MCC, MCTP1, MCTP2, MCU, MDFIC, ME3, MECOM, MED12L, MED13L, MED26, MEF2B, MEF2C, MEGF11, MEIS2, MEMO1, METTL8, MFHAS1, MFSD6, MGAT5, MGLL, MGMT, MIB1, MICAL3, MIDEAS, MIPEP, MITF, MKLN1, MLLT3, MME, MNAT1, MOB1B, MOB3A, MOB3B, MOXD1, MPRIP, MPZL1, MRPS27, MRTFA, MRTFB, MSH6, MSI2, MSN, MTA3, MTHFD1L, MTMR3, MTOR, MTSS1, MTUS2, MXI1, MYBL1, MYCBP2, MYH9, MYLK3, MYO10, MYO16, MYO1D, MYO1E, MYO3B, MYO5B, MYO9A, MYO9B, MYRIP, NAALADL2, NARS2, NAV2, NAV3, NBN, NCALD, NCK1, NCK2, NCKAP1, NCKAP5, NCOA1, NCOA2, NCOA3, NCOA6, NCOA7, NCOR1, NCOR2, NDUFAF6, NEDD4L, NEDD9, NEGR1, NELL2, NF1, NFATC1, NFATC2, NFIA, NFIB, NFKB1, NFYC, NHSL1, NIBAN1, NIN, NINJ2, NIPAL1, NIPBL, NKAIN2, NLK, NOL4L, NPAS3, NR1H2, NR3C1, NR5A2, NRCAM, NREP, NRG1, NRG3, NRP1, NRP2, NSD3, NSMCE2, NSRP1, NT5C2, NTM, NTNG1, NTRK2, NUCB2, NUDCD3, NUDT3, NUGGC, NUMB, OPCML, OPN3, OSBPL10, OSBPL3, OSBPL9, OSTN, OTUD5, OTULIN, OVOL2, P2RY8, PACS1, PACSIN2, PAG1, PALD1, PALLD, PALM2AKAP2, PAM, PAPPA, PARD3, PARD3B, PARN, PARP1, PATJ, PAX5, PBX3, PCDH15, PCDH7, PCDH9, PCDHGA1, PCDHGA10, PCDHGA11, PCDHGA12, PCDHGA2, PCDHGA3, PCDHGA4, PCDHGA5, PCDHGA6, PCDHGA7, PCDHGA8, PCDHGA9, PCDHGB1, PCDHGB2, PCDHGB3, PCDHGB4, PCDHGB5, PCDHGB6, PCDHGB7, PCDHGC3, PCDHGC4, PCDHGC5, PCED1B, PCGF5, PCLO, PDE3B, PDE4B, PDE4D, PDE7A, PDE8A, PDE9A, PDGFD, PDLIM5, PDZD2, PDZRN4, PEAK1, PEBP4, PELI1, PEX14, PFDN1, PHACTR1, PHACTR2, PHF21A, PHF3, PHKB, PHLDB2, PHLPP1, PHTF2, PIAS1, PID1, PIEZO2, PIGL, PIK3AP1, PIK3C2B, PIK3CG, PIP4K2A, PIP5K1B, PITPNC1, PITPNM2, PKIG, PLCB1, PLCB4, PLCG2, PLCL2, PLCXD2, PLEKHA2, PLEKHA7, PLEKHG1, PLPP3, PLXNA2, PLXNC1, PMEPA1, PNKD, PNPLA8, POLA1, POLK, POU2AF1, POU2F1, POU2F2, PPARGC1B, PPCDC, PPFIBP1, PPFIBP2, PPHLN1, PPM1E, PPM1H, PPM1L, PPP1R12B, PPP1R13B, PPP1R14C, PPP1R16B, PPP1R1C, PPP1R37, PPP2R5C, PPP2R5E, PPP3CA, PPP3CC, PRAG1, PRCP, PRDM10, PRDM15, PRDM16, PRDM2, PREX1, PRICKLE1, PRICKLE2, PRKAR2B, PRKCA, PRKCB, PRKCD, PRKCE, PRKCH, PRKG1, PRKRIP1, PRPSAP2, PRR5L, PRTFDC1, PRUNE2, PSD3, PSMA1, PTCH1, PTK2, PTK2B, PTP4A2, PTPN1, PTPN14, PTPRC, PTPRD, PTPRG, PTPRJ, PTPRM, PTPRN2, PTPRT, PUDP, PUM3, PUS10, PXDNL, PXK, PXYLP1, QRSL1, QSOX2, RAB11A, RAB11FIP1, RAB11FIP4, RAB30, RAB3GAP2, RABGAP1L, RAD51B, RALGAPA2, RALGPS1, RAP1A, RAP1B, RAP1GAP2, RAPGEF1, RAPGEF2, RAPGEF4, RAPGEF6, RASA3, RASGEF1B, RASGRF2, RASGRP3, RASSF3, RASSF6, RBFOX2, RBFOX3, RBL1, RBM20, RBM33, RBM47, RBMS1, RBMS3, RBPJ, RCAN1, RCAN2, RCSD1, REEP1, RERE, RFC1, RFC3, RFTN1, RFX2, RFX3, RGL1, RGS20, RGS3, RGS6, RGS7, RGS9, RHBDD1, RHOBTB3, RHOQ, RIMS2, RIN2, RIPOR1, RIPOR2, RMI2, RNF103-CHMP3, RNF111, RNF144A, RNF144B, RNF150, RNF216, RNF4, RNGTT, RNLS, ROBO1, ROBO2, ROCK2, ROR1, RORA, RPRD1B, RPS10-NUDT3, RPS6KA2, RPS6KA5, RPTOR, RRAS2, RREB1, RSRC1, RTN4, RUBCN, RUBCNL, RUFY3, RUNX1, RUNX2, RUNX3, SAE1, SAMD12, SAMD3, SAMD4A, SAMSN1, SATB2, SBF2, SCFD2, SCIMP, SDK1, SEC14L1, SEMA3A, SEMA3C, SEMA4D, SEPTIN6, SEPTIN9, SERINC5, SERPINI1, SERTAD2, SETBP1, SFI1, SFMBT2, SGK1, SGMS1, SH2B2, SH2B3, SH3KBP1, SH3PXD2A, SH3RF1, SH3RF3, SHANK2, SHB, SHISA9, SHLD1, SHQ1, SHROOM3, SIK2, SIK3, SIL1, SIPA1L1, SIPA1L3, SLA, SLAMF1, SLAMF6, SLC12A8, SLC14A2, SLC15A4, SLC1A2, SLC20A2, SLC22A23, SLC23A2, SLC25A21, SLC25A26, SLC2A5, SLC35D4, SLC37A1, SLC38A1, SLC38A9, SLC39A10, SLC39A11, SLC39A8, SLC41A2, SLC44A1, SLC6A6, SLC7A6, SLC7A6OS, SLC8A1, SLC9A9, SLCO3A1, SLCO5A1, SLIT3, SLX4IP, SMAD3, SMAD7, SMAP1, SMAP2, SMARCA2, SMARCA4, SMARCB1, SMG6, SMG7, SMIM14, SMIM20, SMIM35, SMYD3, SND1, SNTB1, SNX10, SNX25, SNX29, SNX30, SNX5, SNX8, SNX9, SOBP, SORBS1, SORBS2, SORL1, SOX6, SP100, SP110, SP140, SPAG16, SPATA13, SPATS2, SPATS2L, SPEN, SPIDR, SPMIP2, SPMIP7, SPOCK1, SPPL3, SPRED2, SPTBN1, SRBD1, SREBF2, SRPK2, SSBP2, SSBP3, SSH2, SSPN, ST3GAL2, ST3GAL3, ST6GAL1, ST6GALNAC3, ST8SIA4, STAG1, STAG3, STARD13, STAT3, STEAP1B, STIM1, STIM2, STK17B, STK24, STK3, STK39, STK4, STOX2, STRBP, STS, STX7, STX8, STXBP6, SUB1, SUGCT, SUMF1, SUSD6, SVIL, SWAP70, SYBU, SYK, SYN3, SYNE1, SYNE2, SYPL1, SYT16, TAB2, TACC1, TACC2, TAF4, TANK, TAOK3, TBC1D1, TBC1D14, TBC1D22A, TBC1D2B, TBC1D4, TBC1D5, TBL1X, TBL1XR1, TCF12, TCF20, TCF4, TCF7L2, TCTN1, TEAD1, TEC, TENM2, TENM3, TENM4, TENT4B, TESK2, TET3, TEX14, TFDP2, TFEB, TG, TGFBR2, TGFBR3, THADA, THSD4, THSD7A, TIAM1, TIAM2, TJP2, TK2, TLE4, TLR1, TMCC1, TMEM117, TMEM123, TMEM131, TMEM131L, TMEM132B, TMEM156, TMEM178B, TMEM64, TNFAIP8, TNFSF8, TNIK, TNKS, TNRC6B, TNS3, TOM1L2, TOX, TOX2, TPCN2, TPD52, TPK1, TPRG1, TPST2, TRAK1, TRAM2, TRANK1, TRAPPC9, TRERF1, TRIO, TRPS1, TSHR, TSHZ2, TSNARE1, TSPAN14, TSPAN9, TTC28, TTC33, TTC39C, TTC7A, TTC9, TTLL11, TULP4, TUT7, TVP23A, TXNDC11, TXNRD1, UBAC2, UBASH3B, UBC, UBE2E2, UBE2H, UBE2N, UBE2O, UGGT1, UHRF2, ULK4, UMAD1, UMODL1, UNC13C, UNC5C, UNC79, UQCC1, USP3, USP34, USP37, USP6NL, USP7, UST, UTRN, UVRAG, VAV2, VAV3, VCL, VGLL4, VMP1, VOPP1, VPS13B, VPS13D, VTI1A, VWA8, WASF2, WDFY2, WDFY4, WDPCP, WDR70, WDR81, WIPF1, WNK2, WNT5B, WWC3, WWOX, XKR6, XPR1, XXYLT1, XYLT1, ZBTB16, ZBTB20, ZBTB38, ZC3H12D, ZCCHC7, ZDHHC14, ZEB1, ZEB2, ZFAND3, ZFAND4, ZFAT, ZFPM2, ZHX2, ZMIZ1, ZMYND8, ZNF217, ZNF280D, ZNF318, ZNF365, ZNF407, ZNF532, ZNF608, ZNF609, ZNF627, ZNF704, ZNF775, ZNF804B, ZNF827, ZNF831, ZNRF1, ZNRF2, ZNRF3, ZSWIM6
